Paper: PMC7123129
Gene lists read by software from the paper's tables and supplementary files (Rummagene). Names were converted to human gene symbols, whatever the organism studied; row order is not kept.

Column: 978-3-319-89315-0_Chapter_1.nxml--Unnamed_0
Caption: paradominant inheritance. Sporadic forms are caused by somatic mutations in the same genes (Tables **1.11**)  Chromosomal loci and genes involved in vascular malformations (Part 1; Sources: [190–194]; ACDMPV alveolar capillary dysplasia with misalignment of pulmonary veins, AT ataxia–telangiectasia [Louis–Bar syndrome], BRBNS blue rubber bleb nevus syndrome, CCM cerebral cavernous (or capillary) malformation, CMAVM capillary malformation–arteriovenous malformation, CMVM cutaneomucosal venous malformation, GVM glomuvenous malformation, ATMK ataxia telangiectasia mutated kinase, FoxF1 [or ACDMPV] forkhead box-containing transcription factor-F1, KrIT1 ankyrin repeat-containing Krev [Kirsten sarcoma virus Ras-revertant] interaction trapped protein-1 [angiogenesis inhibitor that binds Rap1 (or Krev1)], PdCD10 programmed cell death protein-10 [CCM3 protein], RasA1 [or CMAVM] Ras GTPase-activating protein [RasGAP], TIE protein Tyr kinase with Ig and EGF homology domains [angiopoietin receptor])Locus nameAT1CCM1CCM2CCM3CCM4CMC1VMCM1VMGLOM
Genes (7): CCM2, PIK3CA, KRIT1, RASA1, FOXF1, PDCD10, GLMN

Column: 978-3-319-89315-0_Chapter_1.nxml--Unnamed_2
Genes (7): PIK3CA, TEK, CMC1, GLMN, KRIT1, CCM2, PDCD10
